Paper: PMC5372689
Gene lists read by software from the paper's tables and supplementary files (Rummagene). Names were converted to human gene symbols, whatever the organism studied; row order is not kept.

Column: ijms-18-00679.nxml--Protein_Symbol
Caption: emerged having z-scores above the cut-off (≥2.33) in at least two patients per group (**Table 1**)  Protein sequences with z-scores ≥ 2.33 in at least two patients within the myelin oligodendrocyte glycoprotein (MOG) antibody negative patient group. Listed proteins were shown to be autoantibody target in at least two samples per group; protein reactivity of only one patient per group was not included in this list. Source: uniprot.orgMLLT6RDBPSH2D2AMYOTPALM2C11orf63LOC283663KCNAB1 v1/v3KEAP1
Genes (7): JHY NELFE SH2D2A PALM2AKAP2 MYOT MLLT6 KEAP1
